Paper: PMC7710756
Gene lists read by software from the paper's tables and supplementary files (Rummagene). Names were converted to human gene symbols, whatever the organism studied; row order is not kept.

Column: 41467_2020_19915_MOESM17_ESM.xlsx-5f-Unnamed_0
Genes (9): GCAT, GLDC, HK2, MTHFD2, PGK1, PHGDH, SDHC, SHMT1, SHMT2
